Paper: PMC13744381
Source: Rummagene, which extracts columns of genes from supplementary tables. Genes are given as human symbols even where the study used another organism, and not in the table's order.

Column: mmc1.docx-0-Gene
Genes (13): TJP1, TP63, GAPDH, TGFB1, IL1B, IL6, TNF, IL10, ARG1, KRT5, CD80, MRC1, NOS2
